Paper: PMC11201759
Source: Rummagene, which extracts columns of genes from supplementary tables. Genes are given as human symbols even where the study used another organism, and not in the table's order.

Column: cells-13-01012.nxml-Table_1-Gene
Genes (37): BYSL, CDKN1B, COX6B1, CTR9, CUL3, DCAF13, ERG28, FBXW7, G6PC3, HSD17B7, HSPA5, IKBKB, LPIN1, MRPL17, MRPL21, MRPS5, MT-CO2, MT-CO3, MYBBP1A, NDUFS2, NGDN, OXA1L, POLR1A, POLR2D, POLR2E, PPP1R8, PSEN1, RING1, RPS18, RPS28, RPS8, RYR2, SCD, TBP, TRAPPC1, UBE2D1, WDR46
